Paper: PMC8687781
Source: Rummagene, which extracts columns of genes from supplementary tables. Genes are given as human symbols even where the study used another organism, and not in the table's order.

Column: CMMM2021-6745282.nxml--Gene_symbol
Caption: DEMs are represented in Figure 4(a). The top 10 hub genes are shown in **Table 3**  Top 10 hub genes of the primarily expressed DEMs in the PPI matrix ranked by MCCCTNNB1PTENESR1CCND1KRASAKT1CCND2CDKN1BMYCNVEGFA
Genes (10): AKT1, CCND1, CCND2, CDKN1B, CTNNB1, ESR1, KRAS, MYCN, PTEN, VEGFA
